Paper: PMC7844200
Gene lists read by software from the paper's tables and supplementary files (Rummagene). Names were converted to human gene symbols, whatever the organism studied; row order is not kept.

Column: Table_1.DOC-1-GENE_ID
Caption: after normalization box plot; principal component analysis (PCA) and density plot are shown in **Supplementary Figure 1**  Click here for additional data file
Genes (19): CSN3 CXCL10 EGR2 EGR3 FOS FOSB GPR55 HSPA6 KRTAP4-8 MYOZ2 NDUFAF4 OASL RASGRP4 RSAD2 SLC51A SSX2 TAFA4 TCERG1 TSPAN18

Column: Table_1.DOC-2-Gene_ID
Caption: after normalization box plot; principal component analysis (PCA) and density plot are shown in **Supplementary Figure 1**  Click here for additional data file
Genes (19): AKR1B10 CCL20 CXCL11 CYS1 EGR1 EGR2 FOS HSPA6 IFI6 IFNB1 JUN LDAF1 LONRF2 MISO1 MMP1 PRDX5 PTX3 SLC16A7 TNFAIP3

Column: Table_1.DOC-5-Unnamed_0
Caption: after normalization box plot; principal component analysis (PCA) and density plot are shown in **Supplementary Figure 1**  Click here for additional data file
Genes (18): AKT1 BMPR1B CLOCK ESR2 FOXA2 GATA1 GSK3B HIPK2 MAP3K7 MAPK1 MAPK3 MAPK8 SMAD2 SMAD3 SOX2 TGFBR1 TGFBR2 TP53

Column: Table_3.XLSX-All_DEGs-Upregulated_DEGs
Caption: Click here for additional data file
Genes (388): ABCD1 ACR ACTN2 ADGRB1 ADGRD2 ADIG ALLC AMER1 ANGPT2 ANGPTL2 ANKRD33 ANKRD34C ANKS1B APLNR ASB17 ASB4 ASMT ASPDH ATF3 ATP1A3 ATP2B2 ATP6V1G3 B3GNT8 BBOX1 BCL3 BDKRB2 BHLHE40 BIN2 BMP15 BMX BOC BPI BTG2 C11orf16 C11orf96 C20orf144 C22orf31 C9orf50 CACNA1B CACNA2D2 CALD1 CAMK2B CARMIL3 CASP10 CASS4 CBLIF CCDC178 CCDC7 CCER1 CCL20 CCL27 CCR6 CD180 CD5L CD74 CD8B CD96 CDH8 CDH9 CES3 CFAP65 CH25H CHCT1 CHD5 CHORDC1 CHRNA2 CLCA1 CLEC1B CLEC4D CLEC4E CLEC7A CLTCL1 CNGA3 CNKSR2 COL1A1 COX7A1 COXFA4L3 CPT1C CREB5 CRYGC CRYGN CST8 CT55 CXCL1 CXCL2 CXCL3 CXCL8 CXCL9 CXXC4 DAB2IP DAPL1 DCAF12L1 DDX25 DEFB127 DISP3 DKKL1 DLX2 DNAJA4 DNAJB4 DOCK2 DOCK4 DRD1 DUOXA2 DUSP1 DUSP10 DUSP15 DUSP16 DUSP21 DUSP8 EBI3 ECM2 EFCAB5 EFR3B EGR1 EGR2 EGR4 EPN1 ERMN F2 FAM162B FAM171A1 FBLN2 FCGR2A FNDC7 FNDC9 FOLR2 FOS FOSB FOXF2 FZD9 GABRA6 GABRR1 GARIN6 GASK1A GBX2 GCNT4 GDAP1L1 GEM GHRL GNG8 GPIHBP1 GPR68 GPR83 GPR87 GPRIN1 GRIA1 GRIK4 GRINA GRK1 GSG1 GTSF1L GYPC GZMK H1-6 H2AC17 H2BC11 H4C2 H4C5 H4C6 HIF3A HLA-DOA HOXC12 HOXD8 HSPA6 HSPB9 HSPH1 HTR7 IFNL2 IGF2BP2 IGFBP5 IKZF3 IL1A IL20 IL32 INHBA IRAK2 ISL2 ISX ITPKC ITPRID1 JAM2 JSRP1 JUN KCND3 KCNJ1 KCNK17 KIAA1755 KIRREL2 KLHL11 KLHL25 KLHL31 KLK13 KLK15 KLRK1 KRT5 KRTAP4-4 KRTAP8-1 L1CAM L3MBTL4 LDHAL6B LHX4 LIMD2 LMBR1L LMX1B LNP1 LORICRIN LOXHD1 LRP2 LRRC10B LRRC55 LRRC74A LY6H LY6K LYLDT1 MADCAM1 MAG MAMLD1 MAP3K10 MAP3K14 MATK MEIG1 MGAT4D MGP MICB MMP20 MMP9 MNDA MROH2A MS4A14 MUC4 MUCL3 MUSK MYCBPAP MYH3 MYL10 MYL2 MYO1H MYOG MYRFL NAPSA NCKAP1L NCOR2 NCR2 NEU4 NEUROG3 NEXMIF NFKBIA NKX3-2 NLRP5 NMUR2 NOD1 NOX3 NPFFR2 NR4A1 NTM NXF1 OMD OPN4 OPRPN OR10C1 OR2J2 OR51E2 OR51I2 PCDHB12 PCYT1B PDE7B PER1 PIANP PIEZO2 PLAAT2 PLB1 PLD2 PLEKHG5 PLEKHO1 PPBP PRAMEF11 PRDM14 PRDM8 PRR23D1 PTX3 PYGO2 QRICH2 RAB30 RARRES2 RBP7 REL REXO1 RGPD5 RND1 ROBO4 RPA4 RPGRIP1 RPTOR RRAD S100A7A SAA4 SAG SBNO2 SDC2 SDR9C7 SERPINF1 SH3BP1 SHANK3 SHOC1 SHROOM4 SIRPG SIT1 SLC1A3 SLC22A11 SLC22A12 SLC26A1 SLC28A1 SLC2A3 SLC2A9 SLC9A3 SLC9A9 SMIM43 SMR3A SNX22 SOX15 SPAG8 SPATA46 SPIN2A SPMIP5 SPX SRARP SSTR5 STAP1 STMN4 STX11 STX19 SYNGAP1 TAS2R7 TBX19 TBX6 TCP10L TENT5A TESPA1 TEX35 TEX38 TFDP3 TGIF2LY THSD7B TICAM1 TIPARP TMEFF2 TMEM126B TMEM196 TNF TNFAIP3 TNFRSF9 TNNT2 TNNT3 TNR TPSB2 TPSD1 TRIM50 TRMT9B TRPC4 TRPM5 TRPV2 TRPV4 TSACC TSC22D2 TSPY1 TSSK2 TSTD2 TUB TWIST2 UNC119 UNC13D VGF WDR38 WNT11 WNT5B ZBP1 ZC2HC1B ZFP2 ZFP36 ZGLP1 ZNF236 ZNF483 ZNF518B ZNF613 ZNF775 ZNF816 ZNF843 ZSWIM9

Column: Table_3.XLSX-All_DEGs-Downregulated_DEGs
Caption: Click here for additional data file
Genes (975): AAMP ABAT ABCB9 ABCC4 ABHD10 ABHD2 ABI3BP ACADM ACADVL ACAP2 ACBD5 ACBD6 ACER3 ACP6 ACTMAP ADAM17 ADGRF1 AGA AGO1 AGT AHNAK2 AK3 AKAP9 AKR1B10 ALCAM ALDH1L1 ALDH4A1 ALDH5A1 ALDH6A1 ALG1 ALG10B ALG9 ALMS1 AMDHD2 AMFR AMPD2 ANGEL2 ANKHD1 ANKRA2 ANKRD13C ANKRD28 ANKRD36B ANKRD39 ANKS4B ANP32A ANTXR2 ANXA11 APBA3 APOM APOOL ARHGAP10 ARHGEF9 ARID4A ARMCX3 ARMCX5 ARMCX6 ARMH3 ARSB ASPSCR1 ATG13 ATG2B ATP11C ATP13A1 ATP2B1 ATP6AP1 ATP6V1C1 ATP6V1E2 ATP6V1G1 ATP7B ATP8B1 ATPAF2 ATRN ATRX ATXN1 ATXN3 AUH AZGP1 BABAM1 BAG1 BAIAP2L2 BBIP1 BBS10 BBS4 BBS9 BBX BCAS3 BCKDHB BCLAF3 BECN1 BICRAL BLOC1S2 BMPR1B BOD1L1 BOLA1 BORCS7 BPTF BRCC3 BRD3OS BRMS1L BRWD1 C11orf58 C15orf40 C15orf61 C17orf75 C1orf174 C1orf210 C1orf50 C22orf39 C4BPA C5orf24 C6orf141 C8orf88 C9orf78 CALML4 CAMTA2 CAPN13 CAPN8 CASC3 CASP2 CAVIN3 CBR4 CBX3 CBX7 CCDC106 CCDC112 CCDC152 CCDC18 CCDC198 CCDC43 CCDC68 CCDC88A CCDC91 CCND1 CCNDBP1 CCNG2 CD302 CDC16 CDC40 CDC42BPB CDC42EP5 CDCA7L CDK5RAP3 CEACAM5 CEACAM7 CENPC CEP126 CEP170 CEP290 CEP63 CEP68 CERT1 CFAP68 CGNL1 CHCHD7 CHM CHMP1B CHMP4A CHRAC1 CHURC1 CINP CIPC CIRBP CLCC1 CLCN5 CLINT1 CLN5 CLOCK CMAS CNOT10 CNOT7 CNPY2 COA8 COG5 COLGALT2 COMMD2 COPRS COPS6 COQ4 COTL1 COX11 COX20 CPD CPSF2 CPSF6 CPT2 CRACD CREB3L4 CREBL2 CRYBG3 CSDE1 CTNNB1 CTPS2 CTSB CUX1 CWC27 CYBA CYCS CYP27B1 CYP2C18 CYP4V2 DAAM1 DAZAP1 DCAF16 DCP1B DCTD DCUN1D1 DDHD2 DDI2 DDX17 DDX27 DDX42 DDX43 DDX46 DDX52 DELE1 DEMA1 DENND6B DENR DHRS11 DHX16 DIS3 DIS3L2 DMAC1 DMAC2L DMXL1 DNAAF4 DNAJB14 DNAJC14 DNAJC3 DNLZ DPH6 DRAM2 DRC8 DTNBP1 DUSP28 DUSP3 DVL3 DYNC2LI1 EBAG9 ECPAS EDEM1 EEF1A1 EFTUD2 EHBP1L1 EID2B EIF2AK1 EIF2B2 EIF2S3 EIF3A EIF3J ELMO3 ELP2 ELP3 EMC1 EMC2 EMC4 ENOSF1 ENTREP3 EPB41L5 EPPK1 EPS8L3 ERCC1 ERGIC2 ERICH5 ERLIN2 ERMP1 ERO1A ESYT2 ETFB ETV1 EXOC3 EXOSC10 EXOSC5 EXOSC6 F5 F8 FAM107B FAM117B FAM13B FAM161A FAM169A FAM177A1 FAM219B FAM50B FAM8A1 FANCF FASTKD4 FBXL20 FBXL4 FBXO11 FBXO25 FBXO33 FCGRT FDX1 FECH FER FGD4 FIBP FIGN FLNA FNTB FOXA1 FOXRED1 FRA10AC1 FRAT2 FREM2 FUCA2 FYCO1 FZD3 GALC GALNT12 GALNT7 GAREM1 GATAD2B GATD1 GATD3 GCNA GDAP1 GET1 GET4 GIN1 GIPC2 GIT2 GK5 GLMP GLOD4 GLT8D1 GLUD1 GMCL1 GNAQ GNG12 GNL3L GNPDA2 GNS GOLGA1 GOLGB1 GOLM1 GPALPP1 GPANK1 GPATCH1 GPD1L GPKOW GPNMB GPRASP3 GRAMD4 GRB2 GRHL2 GRIN2A GRM5 GRTP1 GSAP GSDME GSPT1 GSTZ1 GTF2A1 GTF2H3 GTF2H4 GTPBP3 HACL1 HAUS2 HAUS6 HDHD2 HEATR5B HECTD1 HENMT1 HERPUD2 HGS HHAT HINT3 HMGB1 HNRNPA3 HOOK1 HOOK2 HOOK3 HOXB5 HP1BP3 HRAS HS2ST1 HSBP1L1 HSDL1 IFI6 IFNAR1 IFT25 IFT54 IFT74 IFT80 IFT88 IKBIP IL18 IMPACT IMPG2 INO80B INPP4B INSR INTS11 IQCK IQGAP1 IRAK3 IRS1 ISCA2 ISCU ITCH ITLN1 JOSD1 JPH1 KANSL1L KBTBD6 KBTBD7 KCND2 KCNE3 KCNK6 KCTD14 KCTD18 KCTD9 KDM5A KDSR KIAA1143 KIAA1191 KICS2 KIF13B KIF3A KIFBP KLF13 KLHDC2 KLHL21 KLHL24 KPNA6 KRIT1 KRR1 KRT12 LACTB2 LAMB2 LAMP2 LANCL1 LARS1 LAS1L LCP1 LDAF1 LEMD3 LEPROT LETMD1 LGALS3 LIAS LIAT1 LIPH LITAF LIX1L LONP2 LONRF2 LPGAT1 LPIN1 LPP LRBA LRP12 LRPAP1 LRRC14 LRRC58 LTBP1 LTN1 LYPD1 LYPLAL1 LYRM7 LYZ MACO1 MACROD1 MADD MAGED1 MAGEF1 MAN2A1 MARF1 MAVS MBD4 MBNL1 MBNL3 MBTD1 MBTPS1 MCAT MCEE MCUR1 MED22 MED29 MED4 MED7 MED8 MEGF6 MEIS2 METTL16 METTL27 MIB1 MICALL2 MIGA1 MIMS2 MISO1 MITD1 MKRN1 MLLT3 MMACHC MMGT1 MMP1 MMUT MOAP1 MOB1B MOGAT1 MON2 MPHOSPH8 MPHOSPH9 MPND MRPL19 MRPS14 MRPS16 MRPS25 MRPS31 MRRF MSI2 MTCL1 MTDH MTIF2 MTM1 MTMR14 MTMR9 MTR MTX1 MTX3 MVB12A MXI1 MYO10 MYO5C MYO6 MZF1 N4BP2 NAA16 NAA40 NADK2 NAPG NARS1 NBDY NBEAL2 NDP NDUFA5 NDUFC1 NDUFS1 NDUFS2 NEK8 NELFA NEO1 NFIA NHS NICN1 NIPSNAP3A NIT1 NOC4L NOL9 NOTCH2 NOTCH2NLA NPY1R NR3C2 NSF NSRP1 NT5DC1 NT5DC4 NUDT12 NUDT18 NUDT7 NUMBL NUP35 NWD2 OARD1 OGFOD2 OPA1 OR7A17 ORAI2 ORAI3 OS9 OSBPL2 OSBPL8 OTUD6B OXA1L P4HTM PABIR2 PACRGL PACS2 PAGR1 PAK1 PALM3 PAN3 PANK3 PARN PARP4 PCBD2 PCM1 PCNX1 PCSK5 PDCD4 PDCD6IP PDCD7 PDGFD PDHB PDIA5 PDP1 PDZK1 PET117 PEX7 PFKFB3 PGLS PGPEP1 PHACTR3 PHAX PHC1 PI4KA PIAS1 PIGB PIGW PIGZ PIK3R1 PJA2 PKIG PLA2G12A PLAA PLAAT1 PLAGL1 PLCB4 PLCL2 PLEKHA6 PLEKHH1 PLEKHM1 PLEKHM3 PLIN3 PLPP6 PLRG1 POGLUT1 POLI POLR1B PPIA PPL PPM1A PPP1CB PPP1R21 PPP1R7 PPP2R3C PPP3CB PPWD1 PRDX5 PRKAA1 PRKAA2 PRKAB2 PRKACB PRKCH PRKCI PRKCSH PRKD1 PRMT9 PROSER1 PRPS2 PRR13 PRR5 PSAP PSD3 PSMD9 PTAR1 PTCD3 PTGR3 PTK6 PTPRK PTTG1IP PWP1 PXMP4 QNG1 QSER1 RAB11A RAB11FIP4 RAB11FIP5 RAB17 RAB21 RAB22A RAB36 RABGGTA RALBP1 RANBP2 RAP1GAP RAP1GAP2 RAP2C RASEF RB1CC1 RBL2 RBM12 RBM12B RBM3 RBPMS RCAN3 RCOR3 RDH10 RDH13 RDH14 RECQL REPS2 RETREG2 RFX7 RHOBTB3 RIOK3 RIPOR3 RLN2 RMDN1 RMP64 RNASE4 RNASEH1 RNF103 RNF135 RNF38 RNMT ROBO1 RPL13 RPL7L1 RPS23 RPS6KB1 RPS6KC1 RPUSD4 RRAGD RRP15 RSF1 RSRC1 RTF1 RTN2 SAXO6 SCFD1 SCIN SCRN3 SDHAF4 SDHB SDR39U1 SEC22C SEC24B SEC31A SEC62 SEC63 SECISBP2L SEPHS2 SERBP1 SERINC3 SERPINB1 SGCB SGTB SH2B1 SH2B2 SH2D3A SHC2 SHPRH SIRAL2 SKIC3 SLAIN1 SLAMF7 SLC16A5 SLC16A7 SLC20A2 SLC25A16 SLC25A26 SLC25A36 SLC25A43 SLC25A44 SLC26A2 SLC2A11 SLC30A7 SLC35E1 SLC35E3 SLC67A1 SLC67A2 SLC9A1 SLC9A7 SLIRP SLK SMAD2 SMAD5 SMARCC1 SMARCE1 SMC3 SMC5 SMCR8 SMG1 SMIM10 SMIM19 SMIM20 SMIM26 SMPDL3A SNAP29 SNRPA1 SNX1 SNX30 SPAG9 SPAST SPATA17 SPATA20 SPIN1 SPIN3 SPIRE2 SPNS1 SPNS2 SPSB2 SPTY2D1 SRBD1 SRD5A1 SRD5A3 SREBF1 SS18 SS18L1 STAG2 STAMBP STK11IP STK39 STMP1 STOM STRN STX7 STYX SUDS3 SUGP1 SUMF1 SUPT6H SUSD1 SWAP70 SYBU SYK SYNJ2BP SYT13 TAC1 TAF11 TAOK1 TAX1BP1 TBC1D15 TBC1D8 TBCA TBCB TC2N TCEAL4 TERF1 TFDP2 TFPI TGOLN2 THRB TIAM1 TIMP2 TIPE1 TKFC TLCD2 TLCD4 TM2D3 TMBIM6 TMC4 TMC5 TMED10 TMEM107 TMEM128 TMEM135 TMEM17 TMEM209 TMEM222 TMEM243 TMEM45A TMEM53 TMEM68 TMEM69 TMEM87B TNRC6B TOM1 TOMM20 TOP2B TOP3B TPD52 TPM1 TPR TPRKB TRAF3IP2 TRAK2 TRAPPC11 TRAPPC12 TRAPPC6B TRHDE TRIM2 TRIM52 TRIM59 TSFM TSR1 TSTD1 TTC28 TTC3 TTC31 TTC39C TTC8 TUBA3C TUBA3D TULP4 TXK TXNDC16 TXNRD3 UBAP2 UBE2I UBE4A UBL3 UBXN7 UGGT1 UHMK1 ULK3 UNC45A URI1 USH1C USP14 USP16 USP3 USP4 USP40 UTP14A VAPB VASP VEZT VIM VMA22 VNN1 VPS13B VPS13C VPS26B VPS26C VPS41 VPS4B VPS9D1 WARS2 WASF3 WBP1L WDR20 WDR26 WDR37 WDR43 WDR45 WDR47 WDR5 WDR55 WIPI2 WNK1 WRAP53 XIAP XPA XPO7 YIF1A YIPF3 YLPM1 YPEL5 YTHDC2 ZBED4 ZBED6 ZBTB3 ZBTB4 ZBTB41 ZDHHC20 ZFP64 ZNF148 ZNF226 ZNF260 ZNF277 ZNF30 ZNF346 ZNF559 ZNF566 ZNF573 ZNF587 ZNF607 ZNF623 ZNF652 ZNF70 ZNF776 ZNF791 ZNF805 ZNF84 ZNF850 ZNF865 ZNRF3 ZW10 ZYG11B ZZEF1

Column: Table_3.XLSX-SARS-CoV_specific_DEGs-Upregulated_DEGs
Caption: Click here for additional data file
Genes (317): ABCD1 ACR ACTN2 ADGRB1 ADGRD2 ADIG ALLC AMER1 ANGPTL2 ANKRD33 ANKRD34C ANKS1B APLNR ASB17 ASB4 ASPDH ATP1A3 ATP2B2 ATP6V1G3 B3GNT8 BBOX1 BDKRB2 BIN2 BMP15 BMX BOC BPI C11orf96 C20orf144 C22orf31 C9orf50 CACNA1B CACNA2D2 CALD1 CAMK2B CARMIL3 CASP10 CASS4 CBLIF CCDC178 CCDC7 CCER1 CCL27 CCR6 CD180 CD5L CD74 CD8B CD96 CDH8 CDH9 CES3 CFAP65 CHCT1 CHORDC1 CHRNA2 CLCA1 CLEC1B CLEC4D CLEC4E CLTCL1 CNGA3 CNKSR2 COL1A1 COX7A1 CPT1C CREB5 CRYGC CRYGN CST8 CT55 CXXC4 DAB2IP DAPL1 DCAF12L1 DDX25 DEFB127 DISP3 DKKL1 DLX2 DNAJA4 DNAJB4 DOCK2 DRD1 DUOXA2 DUSP15 DUSP21 DUSP8 ECM2 EFCAB5 EFR3B EPN1 ERMN F2 FAM171A1 FBLN2 FCGR2A FNDC7 FNDC9 FOLR2 FOXF2 FZD9 GABRA6 GARIN6 GASK1A GBX2 GCNT4 GDAP1L1 GHRL GNG8 GPIHBP1 GPR83 GPR87 GRIA1 GRIK4 GRINA GRK1 GSG1 GTSF1L GYPC GZMK H1-6 H2AC17 H2BC11 H4C2 H4C5 H4C6 HIF3A HLA-DOA HOXC12 HOXD8 HSPH1 IGFBP5 IKZF3 IL20 ISL2 ISX ITPKC ITPRID1 JAM2 JSRP1 JUN KCND3 KCNJ1 KCNK17 KIAA1755 KIRREL2 KLHL25 KLHL31 KLK13 KLK15 KLRK1 KRT5 KRTAP4-4 KRTAP8-1 L1CAM L3MBTL4 LDHAL6B LHX4 LIMD2 LMBR1L LMX1B LNP1 LORICRIN LOXHD1 LRP2 LRRC10B LRRC55 LRRC74A LY6H LY6K LYLDT1 MADCAM1 MAG MAMLD1 MAP3K10 MATK MEIG1 MGAT4D MGP MMP20 MNDA MROH2A MS4A14 MUC4 MUCL3 MUSK MYCBPAP MYL10 MYL2 MYO1H MYOG MYRFL NCKAP1L NCOR2 NEU4 NEUROG3 NEXMIF NKX3-2 NLRP5 NMUR2 NOX3 NR4A1 NTM NXF1 OMD OPN4 OPRPN OR10C1 OR2J2 OR51E2 OR51I2 PCDHB12 PCYT1B PDE7B PER1 PLB1 PLD2 PLEKHO1 PPBP PRAMEF11 PRDM14 PRDM8 PRR23D1 PTX3 PYGO2 QRICH2 RARRES2 RBP7 REXO1 RGPD5 RND1 RPGRIP1 S100A7A SAG SDC2 SDR9C7 SERPINF1 SH3BP1 SHANK3 SHOC1 SHROOM4 SIRPG SIT1 SLC1A3 SLC22A11 SLC22A12 SLC26A1 SLC28A1 SLC2A3 SLC2A9 SLC9A3 SLC9A9 SMIM43 SMR3A SNX22 SOX15 SPAG8 SPATA46 SPIN2A SPMIP5 SPX SRARP SSTR5 STAP1 STMN4 STX19 SYNGAP1 TAS2R7 TBX19 TBX6 TCP10L TENT5A TESPA1 TEX35 TEX38 TFDP3 TGIF2LY THSD7B TICAM1 TMEFF2 TMEM126B TMEM196 TNNT2 TNNT3 TNR TPSB2 TPSD1 TRIM50 TRMT9B TRPC4 TRPM5 TRPV2 TRPV4 TSACC TSC22D2 TSPY1 TSSK2 TSTD2 TUB TWIST2 UNC119 UNC13D VGF WDR38 WNT11 WNT5B ZC2HC1B ZFP2 ZGLP1 ZNF236 ZNF483 ZNF613 ZNF775 ZNF816 ZNF843 ZSWIM9

Column: Table_3.XLSX-SARS-CoV_specific_DEGs-Downregulated_DEGs
Caption: Click here for additional data file
Genes (881): AAMP ABAT ABCC4 ABHD10 ABHD2 ABI3BP ACADM ACADVL ACAP2 ACBD5 ACBD6 ACER3 ACP6 ACTMAP ADAM17 ADGRF1 AGA AGO1 AGT AHNAK2 AK3 AKAP9 AKR1B10 ALCAM ALDH4A1 ALDH5A1 ALDH6A1 ALG1 ALG10B ALG9 ALMS1 AMDHD2 AMPD2 ANGEL2 ANKHD1 ANKRA2 ANKRD13C ANKRD28 ANKRD39 ANKS4B ANP32A ANTXR2 ANXA11 APBA3 APOM ARHGAP10 ARHGEF9 ARID4A ARMCX3 ARMCX5 ARMCX6 ARMH3 ARSB ASPSCR1 ATG13 ATG2B ATP11C ATP13A1 ATP2B1 ATP6AP1 ATP6V1C1 ATP6V1E2 ATP6V1G1 ATP7B ATP8B1 ATPAF2 ATRN ATRX ATXN1 ATXN3 AUH AZGP1 BABAM1 BAG1 BAIAP2L2 BBIP1 BBS10 BBS4 BBS9 BBX BCAS3 BCKDHB BCLAF3 BLOC1S2 BMPR1B BOD1L1 BOLA1 BORCS7 BPTF BRCC3 BRD3OS BRMS1L BRWD1 C11orf58 C15orf40 C15orf61 C17orf75 C1orf174 C1orf210 C1orf50 C22orf39 C4BPA C5orf24 C6orf141 C8orf88 C9orf78 CALML4 CAMTA2 CAPN13 CAPN8 CASC3 CASP2 CAVIN3 CBR4 CBX3 CBX7 CCDC106 CCDC112 CCDC152 CCDC18 CCDC198 CCDC43 CCDC88A CCDC91 CCNDBP1 CD302 CDC16 CDC40 CDC42BPB CDC42EP5 CDCA7L CDK5RAP3 CEACAM5 CEACAM7 CENPC CEP126 CEP170 CEP290 CEP63 CEP68 CERT1 CFAP68 CGNL1 CHCHD7 CHM CHMP1B CHMP4A CHRAC1 CHURC1 CINP CIPC CLCC1 CLCN5 CLINT1 CLN5 CLOCK CMAS CNOT10 CNOT7 CNPY2 COA8 COG5 COLGALT2 COMMD2 COPRS COPS6 COTL1 COX11 COX20 CPD CPSF2 CPSF6 CPT2 CRACD CREB3L4 CREBL2 CRYBG3 CSDE1 CTNNB1 CTPS2 CTSB CUX1 CWC27 CYBA CYCS CYP2C18 CYP4V2 DAAM1 DAZAP1 DCAF16 DCP1B DCUN1D1 DDHD2 DDI2 DDX27 DDX42 DDX46 DDX52 DELE1 DEMA1 DENR DHX16 DIS3 DIS3L2 DMAC1 DMAC2L DMXL1 DNAAF4 DNAJB14 DNAJC14 DNAJC3 DNLZ DPH6 DRC8 DUSP28 DUSP3 EBAG9 ECPAS EDEM1 EEF1A1 EFTUD2 EHBP1L1 EID2B EIF2AK1 EIF2B2 EIF2S3 EIF3A EIF3J ELMO3 ELP2 ELP3 EMC1 EMC2 EMC4 ENOSF1 ENTREP3 EPB41L5 EPPK1 EPS8L3 ERCC1 ERGIC2 ERICH5 ERLIN2 ERMP1 ERO1A ESYT2 ETFB ETV1 EXOC3 EXOSC10 EXOSC5 EXOSC6 F5 FAM107B FAM117B FAM13B FAM161A FAM169A FAM177A1 FAM50B FAM8A1 FANCF FASTKD4 FBXL20 FBXL4 FBXO11 FBXO25 FBXO33 FCGRT FDX1 FECH FER FGD4 FIBP FIGN FLNA FNTB FOXA1 FOXRED1 FRA10AC1 FRAT2 FREM2 FUCA2 FYCO1 FZD3 GALC GALNT12 GALNT7 GAREM1 GATAD2B GATD1 GATD3 GDAP1 GET4 GIN1 GIPC2 GIT2 GK5 GLMP GLOD4 GLT8D1 GLUD1 GMCL1 GNAQ GNG12 GNPDA2 GNS GOLGA1 GOLGB1 GOLM1 GPALPP1 GPANK1 GPATCH1 GPD1L GPKOW GPRASP3 GRAMD4 GRB2 GRHL2 GRIN2A GRM5 GRTP1 GSAP GSDME GSPT1 GSTZ1 GTF2H3 GTF2H4 HACL1 HAUS2 HAUS6 HDHD2 HEATR5B HECTD1 HENMT1 HERPUD2 HHAT HINT3 HMGB1 HNRNPA3 HOOK1 HOOK2 HOOK3 HOXB5 HP1BP3 HRAS HS2ST1 HSBP1L1 HSDL1 IFNAR1 IFT25 IFT54 IFT74 IFT80 IFT88 IKBIP IL18 IMPACT IMPG2 INPP4B INSR INTS11 IQCK IQGAP1 ISCA2 ISCU ITCH ITLN1 JOSD1 JPH1 KANSL1L KBTBD6 KBTBD7 KCND2 KCNE3 KCNK6 KCTD14 KCTD18 KCTD9 KDM5A KDSR KIAA1143 KIAA1191 KICS2 KIF13B KIF3A KIFBP KLF13 KLHDC2 KLHL21 KLHL24 KPNA6 KRIT1 KRR1 KRT12 LACTB2 LAMB2 LAMP2 LANCL1 LARS1 LAS1L LCP1 LDAF1 LEMD3 LGALS3 LIAS LIAT1 LITAF LIX1L LONP2 LONRF2 LPGAT1 LPIN1 LPP LRBA LRPAP1 LRRC14 LRRC58 LTBP1 LTN1 LYPLAL1 LYRM7 LYZ MACO1 MAGEF1 MAN2A1 MARF1 MAVS MBD4 MBNL1 MBNL3 MBTD1 MBTPS1 MCAT MCEE MCUR1 MED22 MED29 MED4 MED7 MED8 MEGF6 MEIS2 METTL16 METTL27 MIB1 MIGA1 MIMS2 MITD1 MKRN1 MLLT3 MMACHC MMGT1 MMUT MOAP1 MOB1B MOGAT1 MON2 MPHOSPH8 MPHOSPH9 MRPL19 MRPS14 MRPS16 MRPS25 MRPS31 MRRF MSI2 MTCL1 MTDH MTM1 MTMR14 MTMR9 MTR MTX1 MTX3 MVB12A MXI1 MYO10 MYO5C MYO6 MZF1 N4BP2 NAA16 NAA40 NADK2 NAPG NARS1 NBDY NBEAL2 NDP NDUFA5 NDUFC1 NDUFS1 NEK8 NELFA NEO1 NFIA NHS NICN1 NIPSNAP3A NIT1 NOC4L NOL9 NOTCH2 NOTCH2NLA NPY1R NR3C2 NSF NSRP1 NT5DC1 NT5DC4 NUDT12 NUDT18 NUDT7 NUMBL NUP35 NWD2 OPA1 ORAI2 OS9 OSBPL2 OSBPL8 OTUD6B P4HTM PABIR2 PACRGL PACS2 PAGR1 PAK1 PALM3 PAN3 PANK3 PARN PARP4 PCBD2 PCM1 PCNX1 PDCD6IP PDCD7 PDGFD PDHB PDIA5 PDP1 PET117 PEX7 PFKFB3 PGLS PGPEP1 PHACTR3 PHAX PHC1 PI4KA PIAS1 PIGW PIGZ PJA2 PKIG PLA2G12A PLAA PLAAT1 PLAGL1 PLCB4 PLCL2 PLEKHA6 PLEKHH1 PLEKHM1 PLEKHM3 PLIN3 PLPP6 PLRG1 POGLUT1 POLI POLR1B PPIA PPL PPM1A PPP1CB PPP1R21 PPP1R7 PPP2R3C PPP3CB PPWD1 PRDX5 PRKAA1 PRKAA2 PRKAB2 PRKCH PRKCI PRKCSH PRKD1 PRMT9 PRR13 PRR5 PSD3 PSMD9 PTAR1 PTCD3 PTGR3 PTK6 PTPRK PTTG1IP PWP1 PXMP4 QNG1 QSER1 RAB11A RAB11FIP4 RAB11FIP5 RAB17 RAB22A RAB36 RABGGTA RALBP1 RANBP2 RAP1GAP RAP1GAP2 RAP2C RB1CC1 RBL2 RBM12 RBM12B RBM3 RBPMS RCAN3 RCOR3 RDH10 RDH13 RDH14 RECQL REPS2 RFX7 RHOBTB3 RIOK3 RIPOR3 RLN2 RMDN1 RMP64 RNASEH1 RNF103 RNF135 RNF38 RNMT ROBO1 RPL13 RPS23 RPS6KB1 RPS6KC1 RRAGD RSF1 RSRC1 RTF1 RTN2 SAXO6 SCFD1 SCIN SCRN3 SDHAF4 SDR39U1 SEC22C SEC24B SEC31A SEC62 SEC63 SECISBP2L SERINC3 SGCB SGTB SH2B2 SH2D3A SHC2 SHPRH SIRAL2 SKIC3 SLAIN1 SLC16A5 SLC16A7 SLC20A2 SLC25A16 SLC25A26 SLC25A36 SLC25A43 SLC25A44 SLC2A11 SLC30A7 SLC35E1 SLC35E3 SLC67A1 SLC67A2 SLC9A1 SLC9A7 SLIRP SLK SMAD2 SMAD5 SMARCC1 SMARCE1 SMC3 SMC5 SMCR8 SMIM10 SMIM19 SMIM20 SMIM26 SMPDL3A SNAP29 SNRPA1 SNX1 SNX30 SPAG9 SPAST SPATA17 SPIN1 SPIN3 SPIRE2 SPNS1 SPSB2 SPTY2D1 SRBD1 SRD5A1 SRD5A3 SREBF1 SS18 SS18L1 STAG2 STAMBP STK11IP STK39 STMP1 STOM STX7 STYX SUDS3 SUGP1 SUPT6H SWAP70 SYBU SYK SYNJ2BP SYT13 TAC1 TAF11 TAOK1 TAX1BP1 TBC1D15 TBC1D8 TBCA TC2N TCEAL4 TERF1 TFDP2 TFPI TGOLN2 THRB TIAM1 TIMP2 TIPE1 TKFC TLCD2 TLCD4 TM2D3 TMC4 TMC5 TMED10 TMEM107 TMEM128 TMEM135 TMEM17 TMEM209 TMEM222 TMEM243 TMEM45A TMEM53 TMEM68 TMEM87B TNRC6B TOM1 TOMM20 TOP2B TOP3B TPD52 TPM1 TPR TPRKB TRAF3IP2 TRAK2 TRAPPC11 TRAPPC12 TRAPPC6B TRHDE TRIM2 TRIM52 TRIM59 TSFM TSR1 TSTD1 TTC28 TTC31 TTC39C TTC8 TUBA3C TUBA3D TULP4 TXK TXNDC16 TXNRD3 UBAP2 UBE2I UBE4A UBL3 UBXN7 UGGT1 UHMK1 ULK3 URI1 USH1C USP14 USP16 USP3 USP4 USP40 UTP14A VAPB VASP VEZT VIM VPS13B VPS13C VPS26B VPS26C VPS41 VPS4B VPS9D1 WARS2 WASF3 WBP1L WDR20 WDR26 WDR37 WDR43 WDR45 WDR47 WDR5 WDR55 WIPI2 WNK1 WRAP53 XIAP XPA XPO7 YIF1A YLPM1 YPEL5 YTHDC2 ZBED4 ZBED6 ZBTB4 ZBTB41 ZDHHC20 ZFP64 ZNF148 ZNF226 ZNF260 ZNF277 ZNF30 ZNF346 ZNF559 ZNF566 ZNF573 ZNF587 ZNF607 ZNF623 ZNF652 ZNF776 ZNF791 ZNF805 ZNF84 ZNF865 ZNRF3 ZW10 ZYG11B ZZEF1

Column: Table_2.XLSX-All_DEGs-Upregulated_DEGs; Table_2.XLSX-All_DEGs-Unnamed_8
Caption: Click here for additional data file
Genes (91): ACSL1 ADD3 ALDH3A1 AQP3 ATG9B BLNK CCDC14 CDH10 CENPF CLCA2 CPA4 CREG2 CTDSPL CXCL14 CYP4F3 DEK DSG3 DST DUSP10 ENDOD1 EPHA4 ERF F3 FAT2 FAT4 FLRT3 FOXO1 FYB1 GBP6 GCLC GPNMB GPSM2 GULP1 HSD17B3 IFITM10 IL6R IRAG2 KCNMA1 LCA5 LY6D MAF MAP7D2 MCOLN3 MN1 MTUS1 MUC20 MXRA5 MYLK NANOS1 NID1 NMRK1 NPNT NR1D2 NR2F2 NRP1 OLFML2A PADI3 PALMD PCDH7 PDCD4 PPARGC1A PPP4R3B PRKACB PROS1 PRSS23 PTPRZ1 RAB30 RBM20 RPL9 SCOC SCP2 SELENOP SERPINB13 SESN3 SLAMF7 SLC26A2 SLF2 SLITRK6 SOX6 SPARC SPTLC3 STON1 TCF4 THBD TIMP3 TMT1A TP53INP1 TSC22D3 VAV3 VTCN1 ZNF488

Column: Table_2.XLSX-All_DEGs-Downregulated_DEGs; Table_2.XLSX-All_DEGs-Unnamed_19
Caption: Click here for additional data file
Genes (242): ACLY ACTN1 ADRB2 ALDH1A3 ALOX15B ANGPTL4 ANXA3 ASS1 ATP1B1 B4GALT2 BCL2A1 BCL3 BID BIRC3 BMP2 BST2 C1QTNF1 C1S CCDC24 CCDC9B CCT5 CD82 CDC25B CDC42EP2 CDCP1 CFB COL12A1 COL8A1 COXFA4L3 CRCT1 CSF2 CSF3 CSNK1E CSRP1 CTPS1 CXCL1 CXCL16 CXCL2 CXCL3 CXCL5 CXCL6 CYP27B1 DRAM1 DTX2 DUSP1 EDN1 EFNA1 ELOVL1 EPHA2 ERRFI1 ETS1 FAM167A FDPS FEZ1 FLNB FOSL1 FST G0S2 GBP5 GJB2 GJB3 HAS3 HBEGF HCAR3 HDGF HELZ2 HEPHL1 HERC6 HK2 HMOX2 HSD11B1 HYI ICAM1 IDI1 IER3 IFI44 IFI44L IFI6 IFIH1 IFIT1 IFIT3 IFITM3 IFNGR1 IGFBP3 IL1A IL1B IL32 IL36G IL7R IRAK2 IRAK3 IRF7 IRF9 ISG20L2 ITGA5 ITGB3 IVL KCTD11 KRT16 KRT17 KRT23 KRT24 KRT4 KYNU LCN2 LDLR LIF LTB LTBP2 MAB21L4 MAFF MAP3K8 MFSD2A MICAL2 MMP1 MMP13 MMP9 MRGPRX3 MTSS1 MX1 MX2 MYC MYEOV NAMPT NCF2 NEDD9 NEURL1B NFKB2 NFKBIZ NIBAN1 NLRP1 NRCAM OAS1 OAS2 OAS3 OSBP2 OTUB2 P2RY6 PARP12 PARP9 PDGFB PDZK1IP1 PGLYRP4 PI3 PLAT PLAU PLAUR PLSCR1 POU2F2 PPP1R15A PRDM1 PRELID1 PRSS3 PSME2 PTAFR PTGS2 RAB11FIP1 RELB RFTN1 RHOF RHOV RIGI S100A12 S100A7 S100A8 S100A9 S100P SAA2 SAMD4A SAMD9L SAMHD1 SAT1 SBNO2 SDC4 SEMA4B SEMA7A SERPINA3 SERPINB1 SERPINB2 SERPINB8 SGPP2 SH3KBP1 SH3PXD2B SLAMF9 SLC11A2 SLC25A28 SLC25A37 SLC43A3 SLC6A14 SMAD3 SMTN SOCS3 SOD2 SPRR1A SPRR1B SPRR2A SPRR2D SPRR2E SQOR STAP2 STAT1 STK25 SUSD6 TAP1 TCIM TFPI2 TGFA TGM2 TLCD1 TLR2 TNC TNF TNFAIP2 TNFAIP3 TNFRSF10A TNFSF14 TNIP1 TRAF3 TRIM16 TRIM47 TRIML2 TUBA1B TUBA1C TUBA4A TUBB TUBB4B TUFM TYMP UBE2L6 UFD1 USP54 VARS1 VEGFA VNN1 WNT7A WWC1 XAF1 XDH ZBED2 ZC3H12A ZC3H12C ZSWIM4

Column: Table_2.XLSX-COVID-19_specific_DEGs-Upregulated_DEGs
Caption: Click here for additional data file
Genes (75): ACSL1 ADD3 ALDH3A1 AQP3 BLNK CCDC14 CDH10 CLCA2 CPA4 CREG2 CTDSPL CXCL14 CYP4F3 DEK DSG3 DST ENDOD1 EPHA4 ERF F3 FAT2 FAT4 FLRT3 FOXO1 FYB1 GBP6 GCLC GPSM2 HSD17B3 IFITM10 IL6R IRAG2 KCNMA1 LCA5 LY6D MAP7D2 MCOLN3 MN1 MTUS1 MUC20 MXRA5 MYLK NANOS1 NID1 NMRK1 NPNT NR1D2 NR2F2 NRP1 OLFML2A PADI3 PALMD PCDH7 PPARGC1A PPP4R3B PROS1 PRSS23 PTPRZ1 RBM20 RPL9 SCP2 SELENOP SERPINB13 SESN3 SLF2 SOX6 SPARC SPTLC3 STON1 TCF4 TIMP3 TMT1A TP53INP1 TSC22D3 VAV3

Column: Table_2.XLSX-COVID-19_specific_DEGs-Downregulated_DEGs
Caption: Click here for additional data file
Genes (142): ACLY ALDH1A3 ANGPTL4 ANXA3 ATP1B1 B4GALT2 BID BMP2 C1QTNF1 C1S CCDC24 CCDC9B CCT5 CD82 CDC25B CDCP1 CFB COL12A1 COL8A1 CRCT1 CSF2 CSNK1E CSRP1 CXCL16 CXCL5 DRAM1 DTX2 EFNA1 ELOVL1 EPHA2 ETS1 FAM167A FDPS FEZ1 FLNB G0S2 GJB3 HDGF HELZ2 HEPHL1 HSD11B1 HYI IDI1 IFIT3 IFNGR1 IGFBP3 IRF9 ISG20L2 ITGA5 ITGB3 IVL KCTD11 KRT16 KRT4 KYNU LCN2 LTB LTBP2 MAB21L4 MFSD2A MICAL2 MMP13 MRGPRX3 MTSS1 MYEOV NAMPT NCF2 NFKB2 NIBAN1 NLRP1 NRCAM OSBP2 OTUB2 PDGFB PDZK1IP1 PGLYRP4 PI3 POU2F2 PRSS3 PSME2 PTAFR RAB11FIP1 RFTN1 RHOF RHOV RIGI S100A12 S100A7 S100A8 S100A9 SAA2 SAMHD1 SAT1 SDC4 SEMA4B SEMA7A SERPINA3 SERPINB2 SGPP2 SH3KBP1 SH3PXD2B SLAMF9 SLC11A2 SLC25A37 SLC43A3 SLC6A14 SMAD3 SMTN SPRR1A SPRR2A SPRR2E SQOR STAP2 STAT1 SUSD6 TCIM TFPI2 TGFA TGM2 TLCD1 TNC TNIP1 TRAF3 TRIM16 TRIM47 TRIML2 TUBA1B TUBA1C TUBA4A TUBB TUBB4B TUFM TYMP UBE2L6 UFD1 VARS1 WNT7A XDH ZBED2 ZC3H12A ZC3H12C ZSWIM4

Column: fcvm-07-623012.nxml--Gene_ID
Caption: (GO) analysis on the unique set of DEGs using a Cytoscape plugin, BinGO tool. **Table 5**  Distinct pathways and related genes associated with SARS-CoV-2Apoptosis-related genes in COVID-19–infected lung epithelial cellsNRP1FOXO1TP53INP1CSF2NLRP1Acute inflammation–related genes in COVID-19–infected lung epithelial cellsSERPINA3C1SSAA2IL6RCFBVascular dysfunction–related genes in COVID-19–infected lung epithelial cellsVAV3TYMPTCF4NR2F2Blood coagulation–related genes in COVID-19–infected lung epithelial cellsF3PROS1IFNGR1ITGB3TFPI2
Genes (20): CFB CSF3 CXCL14 CXCL5 GPNMB ICAM1 IFITM10 IL36G MAP7D2 MMP9 MX1 MXRA5 MYLK OLFML2A S100A8 SAA2 SPRR2D THBD TMT1A VTCN1

Column: fcvm-07-623012.nxml--Unnamed_0
Genes (16): BCL3 COXFA4L3 CXCL1 CXCL2 CXCL3 DUSP1 DUSP10 IFI6 IL1A IL32 IRAK3 RAB30 SERPINB1 SLAMF7 TNF TNFAIP3

Column: fcvm-07-623012.nxml--Label
Genes (15): CCT5 CSNK1E ETS1 HDGF NFKB2 RPL9 S100A9 SH3KBP1 SMAD3 STAT1 TRAF3 TUBB TUBB4B TUFM UBC

Column: fcvm-07-623012.nxml--Gene
Genes (19): C1S CFB CSF2 F3 FOXO1 IFNGR1 IL6R ITGB3 NLRP1 NR2F2 NRP1 PROS1 SAA2 SERPINA3 TCF4 TFPI2 TP53INP1 TYMP VAV3
